Paper: PMC12532551
Gene lists read by software from the paper's tables and supplementary files (Rummagene). Names were converted to human gene symbols, whatever the organism studied; row order is not kept.

Column: 13619_2025_258_MOESM1_ESM.docx-2-Enzyme; 13619_2025_258_MOESM1_ESM.docx-3-Enzyme
Genes (5): CYP2B6, CYP2C19, CYP2C9, CYP2D6, CYP3A4
